Source: Rummagene, which extracts columns of genes from supplementary tables. Genes are given as human symbols even where the study used another organism, and not in the table's order.

Genes (21): ACTA2, CD248, COL11A1, COL1A1, COL1A2, COL5A1, COL6A1, COL6A2, COL6A3, CXCL12, FAP, FBLN1, FGF2, FN1, LRP1, LUM, MFAP5, MMP2, MMP3, PDGFRA, PDGFRB
Column: ACP2024-8810804.nxml-Table_1-Gene

Paper: PMC11142855
